Source: Rummagene, which extracts columns of genes from supplementary tables. Genes are given as human symbols even where the study used another organism, and not in the table's order.

Genes (53): LRP1B NTRK3 ARID2 WAS PIK3R2 TSHR PGR APC AR CDH1 TOP2A FANCE PBRM1 CDK6 PAX5 FGFR3 TERT NRG1 CCNE1 RB1 CSF1R PTPN13 MYC MAP3K1 NF1 FGFR2 FBXW7 SMARCA4 MCL1 CDK12 SMAD3 EPHA3 ABCB1 MUTYH NOTCH2 NOTCH1 HRAS GRM3 CEBPA PHOX2B BUB1B ERCC2 TP53 KIT ERBB2 BMPR1A DDR2 ARID1A GNAS ERBB4 TEK PIK3CA KMT2A
Column: 12967_2023_4077_MOESM1_ESM.docx-2-Mutations_pathway
Caption: A total of **1**  Additional file 1: Fig. S1 The overview of patient cohorts and the study plan. Fig. S2 The comparison of different types of cancer samples in 15 GCLM patients. (A) The consistency of detected mutations between CSF and tumor tissue samples in each patient. (B) The comparison of the mean allele frequency (AF) of all the mutations between CSF and tumor tissue samples. (C) The comparison of the genetic mutations among primary tumor, post-LM CSF, and post-LM plasma samples for patients 1, 2, 4, 7, and 10. Fig. S3 The phylogenetic analysis of the primary tumor and post-LM CSF samples in 15 GCLM patients. For each patient, the shared mutations were shown in black (stem), the primary tumor unique mutations were shown in blue (branch), and the CSF unique mutations were shown in red (branch). Fig. S4 The molecular characteristics that were associated with GCLM clinical outcomes. (A-B) The Kaplan-Meier curves of PFS in GCLM patients stratified by PTPN13 mutation status (A) or ERBB2 mutation status (B) that was assessed by tumor tissue samples. (C-H) The Kaplan-Meier curves of PFS in GCLM patients stratified by PREX2 mutation status (C), IGF1R mutation status (D), AR mutation status (E), SMARCB1 deletion status (F), SMAD4 deletion status (G), or TGF-beta pathway aberration status (H) that was assessed by CSF samples. PFS, progression-free survival. Fig. S5 The Kaplan-Meier curve of PFS in GCLM patients stratified by the treatment status prior to LM. Table S1 The clinical characteristics of the 293 primary gastric cancer patients from the TCGA database. Table S2 The clinical characteristics of the 15 GCLM patients. Table S3 The comparison of mutation/pathway aberration between patients with and without prior LM treatments

Paper: PMC10155444
